Gene lists read by software from the paper's tables and supplementary files (Rummagene). Names were converted to human gene symbols, whatever the organism studied; row order is not kept.

Genes (8): ESR1 ERBB3 CCND1 EGFR JUN ACTB MYC ERBB2
Column: or-40-03-1632.nxml--Gene_name
Caption: µl reaction volume containing 50 ng cDNA, 0.4 µM each forward and reverse primers (**Table II**)  Primers used for reverse transcription-quantitative polymerase chain reactionEGFRFRERBB2ERBB3ESR1MYCCCND1JUNACTB

Paper: PMC6072406
